Paper: PMC11326087
Gene lists read by software from the paper's tables and supplementary files (Rummagene). Names were converted to human gene symbols, whatever the organism studied; row order is not kept.

Column: WJG-30-3511.nxml-Table_1-Gene_name
Genes (5): AXIN2 CCL22 GAPDH IL10 WNT5B
